Paper: PMC8695921
Source: Rummagene, which extracts columns of genes from supplementary tables. Genes are given as human symbols even where the study used another organism, and not in the table's order.

Column: fpsyt-12-762683.nxml--Unnamed_0
Caption: the evaluation of potential diagnostic value. The details of these genes are listed in **Table 1**  List of gene hubs based on pathway enrichmentPARP10CDC14BLOXL2PTPRFSMAD5SDCCAG3HSPG2CEP350RIF1SEPTIN11SEPTIN6SOX4ANGPT2MAPK14DIS3L2CDC14ASDK2
Genes (17): ANGPT2, CDC14A, CDC14B, CEP350, DIS3L2, ENTR1, HSPG2, LOXL2, MAPK14, PARP10, PTPRF, RIF1, SDK2, SEPTIN11, SEPTIN6, SMAD5, SOX4
